Paper: PMC11429624
Gene lists read by software from the paper's tables and supplementary files (Rummagene). Names were converted to human gene symbols, whatever the organism studied; row order is not kept.

Column: cancers-16-03121.nxml-Table_1-Unnamed_0
Genes (6): TERT KIT NRAS ATRX NF1 BRAF
